Source: Rummagene, which extracts columns of genes from supplementary tables. Genes are given as human symbols even where the study used another organism, and not in the table's order.

Genes (17): CDKN1A, TANK, PCNA, IGFBP2, MDM2, XIAP, MCL1, E2F5, BAK1, BIRC3, BIRC2, JUN, BAX, AKT2, CLK1, MAP2K1, GPX1
Column: 1476-4598-7-27.nxml--Unnamed_0
Caption: on TP53 mRNA level. All these results were confirmed by real-time RT-PCR assays (Table **4**)  Gene expression profiling in HepG2 cells incubated with or without etoposide under normoxic or hypoxic conditions after HIF-1α siRNA transfectionCLK1CGADD45AIGFPB4MCL1BIRC2BIRC4BIRC3INGJUNMAP2K1TANKBAXIGFBP2MDM2BAK1CDKN1AGPX1CDC2PCNAAKT2E2F5

Paper: PMC2330149
